Gene lists read by software from the paper's tables and supplementary files (Rummagene). Names were converted to human gene symbols, whatever the organism studied; row order is not kept.

Genes (215): ABCC6 ABO ACAD11 ACAN ACOT4 ACSS2 ADAMTS12 ADPGK ALDH1L1 ALDH3B1 ANK2 AP2A1 AXL BCL2 CABIN1 CACNA1B CACNA2D1 CATSPERB CBFA2T3 CCNF CDC27 CELA1 CELSR1 CHN1 CIBAR2 CLN5 CLP1 CLVS1 CNTN5 COX10 CREBBP CRIM1 CSF2RB CSPG4 CST9L CUL3 CXCR4 CYLD CYP2F1 DEFB126 DENND2A DHRS4 DIXDC1 DNAH3 DNMT3B DOP1B DTNA ECSIT EIF2A ENAH ERAP2 EXOC8 FAM120A FAM153A FAS FCGBP FLT1 FRG2C FRMPD1 FUBP1 GALNT13 GAPVD1 GARIN1A GAS2L1 GBE1 GJD2 GK5 GLA GLI3 GPHN GPHRA GPRC6A GREM2 GRIFIN GRIP2 H2AC17 H2BC5 HEATR4 HEATR5A HERC6 HLA-B HLA-DRB1 HRNR HS6ST2 IFI30 IL12B IL18BP INHBA JRK KAT2B KCNK15 KCTD19 KCTD20 KDM5B KEL KIF14 KLRD1 KRT17 KRTAP21-1 KRTAP26-1 KYAT3 LAMA3 LAMB3 LCP2 LILRB3 LMAN1 LRFN2 LRGUK LRP1B LTB MACF1 MARCHF7 MBNL1 MDN1 MED1 MED7 METTL9 MRGPRX1 MRPS34 MSI1 MTMR7 MYO10 NAV3 NBPF1 NPY2R NRIP1 NSD1 NUP153 NUP210 OR2C3 OR5AK2 OR5M10 OR6C76 ORC2 OVCH2 OVGP1 PABPC1 PABPC3 PADI4 PARP4 PDE3A PFN2 PHIP PIGK PIGO PIGZ PIK3R6 PLEKHA1 PLEKHH2 PLSCR1 PNPLA8 POLDIP2 PPP1R9B PRB3 PRKN PRNP PRSS48 PSD3 PSMD1 PTGER3 RAD17 RBBP6 RGPD8 RGS9 RNF43 SACK1H SCARF1 SCN2B SEMA3B SERPINI1 SETD1B SEZ6L SH3GLB2 SI SIK2 SLAMF8 SLC16A14 SLIT3 SPATC1 SPEN SPPL2B SYCE1 SYT15 TBL1XR1 TCEAL6 TCF20 TEKT4 TGIF1 TIGIT TLE4 TMEM132E TMEM144 TMEM67 TMEM92 TNFAIP6 TNFRSF14 TOP3B TOPBP1 TP53 TPM2 TPRG1L TREH TRIML1 TSPOAP1 UBE2Q1 USH2A USP35 USP38 VCF2 XPC ZDHHC19 ZNF528 ZNF595 ZNF717 ZNF804B
Column: bcj201480x4.xls-data-GENE
Caption: Click here for additional data file

Genes (26): BCL10 BCL2 BCL6 BTG1 CARD11 CD58 CD79B CDKN2A CDKN2B CREBBP EP300 EZH2 GNA13 H1-2 IRF4 MEF2B MYC MYD88 PCLO PIM1 PRDM1 SGK1 STAT6 TNFAIP3 TNFRSF14 TP53
Column: bcj201480x6.xls-Seed_Genes-Network_object
Caption: Click here for additional data file

Genes (18): BCL2 BCL6 CARD11 CDKN2A CDKN2B CREBBP EP300 ESR1 EZH2 H1-2 IRF4 MYC PAK1 PIM1 PRDM1 SGK1 STAT6 TP53
Column: bcj201480x6.xls-Interactions-From
Caption: Click here for additional data file

Genes (22): BCL10 BCL2 BCL6 BTG1 CD79B CDKN2A CDKN2B CREBBP EP300 ESR1 EZH2 IRF4 MYC MYD88 PAK1 PIM1 PRDM1 SGK1 STAT6 TNFAIP3 TNFRSF14 TP53
Column: bcj201480x6.xls-Interactions-To
Caption: Click here for additional data file

Genes (8): BCL2 BCL6 EP300 ESR1 EZH2 MYC STAT6 TP53
Column: bcj201480x6.xls-Hubs-Name
Caption: Click here for additional data file

Genes (28): BCL10 BCL2 BCL6 BTG1 CARD11 CD58 CD79B CDKN2A CDKN2B CREBBP EP300 ESR1 EZH2 GNA13 H1-2 IRF4 MEF2B MYC MYD88 PAK1 PCLO PIM1 PRDM1 SGK1 STAT6 TNFAIP3 TNFRSF14 TP53
Column: bcj201480x6.xls-Network_Nodes-Name
Caption: Click here for additional data file

Genes (8): BCL6 ESR1 IRF4 MEF2B MYC PRDM1 STAT6 TP53
Column: bcj201480x6.xls-Transcription_factors-Name
Caption: Click here for additional data file

Paper: PMC4220653
